Paper: PMC6026491
Gene lists read by software from the paper's tables and supplementary files (Rummagene). Names were converted to human gene symbols, whatever the organism studied; row order is not kept.

Column: 41540_2018_61_MOESM1_ESM.xlsx-SI01_EPI_TF_COOPERATION_MASTER-TF_SYMBOL; 41540_2018_Article_61.nxml--Symbol
Caption: for multiple hypothesis testing using an adjusted p value cut-off of 0.05 (Table 1, **Supplementary Information**)  Supplementary Information
Genes (11): SP1 MYC JUN MYOD1 MEIS1 SREBF1 ZEB1 HIF1A ELK1 AR CEBPB

Column: 41540_2018_61_MOESM1_ESM.xlsx-SI03_CHIPSEQ_AME-TF_SYMBOL
Caption: for multiple hypothesis testing using an adjusted p value cut-off of 0.05 (Table 1, **Supplementary Information**)  Supplementary Information
Genes (87): PRRX2 SOX10 FOXD1 STAT2 NKX3-1 ZEB1 FOXC1 ERG CEBPB FOXP2 STAT4 MEF2C FOXA1 E2F6 E2F3 EHF FEV STAT3 ESR1 HLF EGR2 ZNF263 HNF1A FOXD3 IRF1 FOXA2 JUN CREB1 PRDM1 KLF5 FOXI1 RFX1 AR HIF1A FOXO3 NFIL3 SMAD2 FLII NR4A2 TLX1 POU2F2 PPARG RXRA SREBF2 ZFX FOXP1 TBP POU5F1 NR1H3 KLF4 RREB1 STAT5A STAT6 STAT1 USF1 EGR1 DDIT3 YY1 MEF2A FOXL1 SOX6 KLF1 FOSL2 THAP1 ZBTB33 SOX3 E2F4 ZNF354C ZNF143 PLAG1 FOXF2 NKX3-2 MYOG GFI1B RUNX1 FOXO1 SRY USF2 IRF2 FOXQ1 CDX2 GATA4 SREBF1 PDX1 GABPA TCF12 SPI1

Column: 41540_2018_61_MOESM1_ESM.xlsx-SI04_CHIPSEQ_TFT-TF_SYMBOL
Caption: for multiple hypothesis testing using an adjusted p value cut-off of 0.05 (Table 1, **Supplementary Information**)  Supplementary Information
Genes (48): SREBF1 HNF4A E2F1 FOXJ1 CEBPB FOXO1 SOX5 MEF2A VSX1 NR1H4 REPIN1 SOX9 FOXF2 TEF AR FOXC1 DDIT3 POU2F1 MAZ POU3F1 TFAP2A PITX2 SPI1 LEF1 FOXO4 STAT6 FOXA1 JUN HNF1A GABPA STAT1 STAT4 FOXQ1 RFX1 SRY IRF1 HIF1A MYOG ZIC3 ZEB1 ESRRA TGIF1 EGR1 ZIC1 GTF3A FOXO3 POU6F1 FOXD3

Column: 41540_2018_61_MOESM1_ESM.xlsx-SI05_TR_URA-TF_SYMBOL
Caption: for multiple hypothesis testing using an adjusted p value cut-off of 0.05 (Table 1, **Supplementary Information**)  Supplementary Information
Genes (59): NR1H3 RORA CEBPB THRA E4F1 ATF6 NFE2 SOX9 NFE2L2 ELSPBP1 STAT4 DBP CREB1 ZBTB7A NR1I2 HNF1A NFYA BACH2 CDC5L STAT5B ZEB1 GATA4 AR SNAI1 IKZF1 HAND2 PGR WT1 YY1 GTF3A ATF1 PPARG NFIL3 STAT1 HIF1A GABPA ZIC3 KLF4 USF1 ZBTB17 BACH1 E2F1 RBPJ KDM5B TFAP2A SREBF1 ESRRA ZIC1 FOXM1 RXRA SRF ZEB2 JUN HNF4A RREB1 GATA1 ATF3 SMARCE1 ATF2

Column: 41540_2018_61_MOESM1_ESM.xlsx-SI06_TR_TFT-TF_SYMBOL
Caption: for multiple hypothesis testing using an adjusted p value cut-off of 0.05 (Table 1, **Supplementary Information**)  Supplementary Information
Genes (39): SOX5 JUN ZBTB14 FOXO1 YY1 GTF3A PITX2 MAZ FOXC1 CEBPB FOXJ1 VSX2 ETV7 SRY REPIN1 FOXF2 SREBF1 EBF1 TFAP2A AR FOXO4 SPI1 HNF4A NR1I2 IRF8 MEF2A HIF1A ESRRA E4F1 FOXO3 ZIC1 E2F1 LEF1 ZEB1 ZIC3 USF2 MYOG ELSPBP1 FOXA1
